Source: Rummagene, which extracts columns of genes from supplementary tables. Genes are given as human symbols even where the study used another organism, and not in the table's order.

Genes (17): APOH, C1QTNF1, CCL2, CCL21, CSF2, F13A1, FGA, HAS1, HPR, ISM2, LBP, MMP19, MSGN1, PTGIS, RETN, RPRM, SSX1
Column: DataSheet_1.docx-0-Gene_Name; DataSheet_1.docx-2-Supplementary_Table_3_The_most_important_17_genes_in_prognostic_model_in_TCGA_cohort
Caption: reverse transcribe total RNA samples to single-stranded cDNA, which was further prepared for q-PCR. **Supplementary Table 1**  Click here for additional data file

Genes (120): ABCA3, ABCA6, ADAMTS16, ADGRE3, ADH1B, AGTR2, ALOX5, ANKRD1, AOC3, APBB1IP, APOH, AQP1, C11orf96, C3, C4B, CASS4, CCDC69, CCL14, CCL3, CCN5, CCRL2, CD209, CD300LB, CHI3L1, CHI3L2, CHRDL2, CNTN6, COL4A3, CSF2, CXCR1, CYP1B1, CYSLTR1, DEPP1, DES, DLC1, ECSCR, EMCN, ENPP2, FCGR2A, FCN1, FCN3, FGA, FGF7, FGG, FHL5, FPR2, GCSAML, GGTLC1, GJA5, GPIHBP1, GPRIN3, GPSM3, HAS1, HLA-DRB5, HPR, ICAM1, ICAM2, INPP5D, ISM2, ITGA8, ITGAM, KCNA3, KCNMB1, KLF2, LBP, LILRA5, LILRB3, LONRF3, LPL, LRRK2, MAMDC2, MAP1LC3C, MCEMP1, MEFV, MMP19, MRC1, MSGN1, MSR1, MYO1G, NFATC2, NLRC4, NNMT, NR4A3, P2RX1, PECAM1, PGC, PLA2G2A, PLA2G5, PTGIS, RASGRP4, RETN, RPRM, RRAD, SCN7A, SERTM2, SFTA2, SH2B3, SIGLEC9, SLC22A3, SLC39A8, SLCO2A1, SLCO2B1, SNAI1, SPI1, SSX1, STAB1, STARD8, SUSD2, SYNE1, TCF21, TGM2, THBS1, THEMIS2, TLR4, TM6SF1, TNFRSF1B, TNFSF14, UGT1A7, VSTM2L, ZEB2
Column: DataSheet_1.docx-1-Supplementary_Table_2_Prognostic_associated_gene_list_in_early-stage_LUSC_from_TCGA_1
Caption: reverse transcribe total RNA samples to single-stranded cDNA, which was further prepared for q-PCR. **Supplementary Table 1**  Click here for additional data file

Genes (93): A2M, ACSL5, ACTA2, ACVRL1, ADAMTS8, ADGRE1, ADGRF5, ALOX5AP, AQP4, ASPA, BIRC3, C1QTNF1, C4A, C4BPA, C5AR1, C7, C8B, CCDC177, CCL2, CCL21, CD14, CD163, CD300C, CD300E, CD5L, CD93, CETP, CFAP221, CFB, CHIA, CLDN18, CLEC3B, CLIC5, COLEC12, COMP, CRISPLD2, CSF2RA, CSF3R, CX3CR1, CYTH4, DPT, F13A1, FAM107A, FBP1, FCAR, FCGR3B, FOLR2, FPR1, GFPT2, GIMAP8, GKN2, GPD1, GYPC, IL33R, INMT, LDB2, LRRN4, LYVE1, MARCO, MEDAG, MEF2C, MMRN1, MUCL3, MYBPH, MYCT1, NLRP3, ODAPH, ORM1, ORM2, PALM2AKAP2, PCDHGA12, PDE1B, PDGFRA, PLA2G1B, PODN, PPP1R27, PTAFR, RARRES2, REM1, S1PR4, SAA2, SERPINA1, SIGLEC5, SLC11A1, SLC22A31, SLC34A2, SLC46A2, SLC5A8, TMEM236, TMEM273, TNXB, VSIG4, VSTM1
Column: DataSheet_1.docx-1-Supplementary_Table_2_Prognostic_associated_gene_list_in_early-stage_LUSC_from_TCGA_5
Caption: reverse transcribe total RNA samples to single-stranded cDNA, which was further prepared for q-PCR. **Supplementary Table 1**  Click here for additional data file

Paper: PMC8226174
